Source: Rummagene, which extracts columns of genes from supplementary tables. Genes are given as human symbols even where the study used another organism, and not in the table's order.

Genes (18): AUH CIRBP HNRNPD IGF2BP1 IGF2BP2 IGF2BP3 RALYL RBFOX2 RBFOX3 RBPMS SERBP1 SRP14 STAU1 STRBP TARBP1 TIA1 TIAL1 ZFR
Column: pone.0172044.s022.xlsx-S15-GenesOfInterestMouseGonad-Unnamed_7
Caption: List of differentially-expressed genes by category—RNA Binding Proteins.(XLSX)  Click here for additional data file

Paper: PMC5352168
